Gene lists read by software from the paper's tables and supplementary files (Rummagene). Names were converted to human gene symbols, whatever the organism studied; row order is not kept.

Genes (11): APP, F3, TOP2A, PTGES, HSD11B1, SRC, TLR9, BACE1, GLO1, EP300, MAOA
Column: 9344838.f1.docx-2-Common_name
Caption: Supplementary Table S1: the details of curcumin compounds. Supplementary Table S2: pharmacokinetics. Supplementary Table S3: predicted targets of bisdemethoxycurcumin. Supplementary Table S4: predicted targets of demethoxycurcumin. Supplementary Table S5: predicted targets of dihydrocurcumin. Supplementary Table S6: piperine. Graphical Abstract: Supplementary Figure S1: superimposed image of modeled protein B chain (pink) and native structure (green). Supplementary Figure S2: Ramachandran plot for preproline and glycine of chain A. Supplementary Figure S3: Ramachandran plot for transproline and cisproline of chain A. Supplementary Figure S4: Ramachandran plot for preproline and glycine of chain B. Supplementary Figure S5: Ramachandran plot for transproline and cisproline of chain B  Click here for additional data file

Genes (22): CA6, MMP9, APP, CA13, NFE2L2, NOS2, ALOX15, CA12, CA1, GSK3B, ALOX5, CA2, HSD11B1, TLR9, EGFR, BACE1, CA7, CA5B, CA4, CA9, PTGS1, PRKCE
Column: 9344838.f1.docx-3-Common_name

Genes (21): ALOX5, EGFR, SYK, GLO1, MAOA, NFE2L2, LCK, PTGES, BRAF, HSD17B3, BACE1, WEE1, TLR9, HSD17B1, PTGS1, EP300, PDK1, TOP2A, CHEK1, RAF1, APP
Column: 9344838.f1.docx-4-Common_name

Genes (23): PFKFB3, STS, NAAA, CTSL, PI4KA, AURKB, CDK1, PI4KB, ASAH1, ACACB, MAOB, SCN9A, FAAH, CSF1R, CTSB, ADORA3, DGAT1, PDE4D, SIGMAR1, PARP1, ADORA2A, TRPM8, AURKA
Column: 9344838.f1.docx-5-Common_name

Paper: PMC8786508
